Paper: PMC9822106 (part 158 of 178)
Source: Rummagene, which extracts columns of genes from supplementary tables. Genes are given as human symbols even where the study used another organism, and not in the table's order.

Column: pcbi.1010761.s009.xlsx-Fib_GEMs-V3038
Genes (17): MBD3, TECPR1, FKBP15, DUSP4, PPFIBP1, ZFP30, SH3BGRL2, REC8, CNFN, MEF2D, PHF12, CAPN12, ZNF292, TFR2, CAMKK2, FURIN, LMBRD2

Column: pcbi.1010761.s009.xlsx-Fib_GEMs-V3039
Genes (19): NAA30, KIF21A, ZMYM5, NKG7, FGFR1, TBL1X, NXPE3, RNF113A, CBFA2T3, ZXDC, SGMS2, LCAT, SCAPER, MCOLN2, FHIP2B, IER3, RND3, FRS3, TMLHE

Column: pcbi.1010761.s009.xlsx-Fib_GEMs-V3040
Genes (17): PREPL, RGS14, MAP1LC3A, EXOC3, SETD7, ALG13, JUNB, GLYR1, FUT8, TENT4A, LMTK2, BCKDHA, ANKRD36B, MAU2, WHRN, SMARCC2, ZNF654

Column: pcbi.1010761.s009.xlsx-Fib_GEMs-V3041
Genes (16): ANO9, GTF2H2C, RNF38, METTL22, IL1RN, TLE4, TECPR1, L3MBTL4, ZNF141, IL18R1, NAIP, IGFBP7, FGFR1, PCGF3, TRIM33, TBP

Column: pcbi.1010761.s009.xlsx-Fib_GEMs-V3042
Genes (18): FES, ARK2C, TSPAN4, NEK5, ST6GALNAC6, QRSL1, PIGM, PLEKHO2, NPLOC4, FAR1, SNCG, PBRM1, LAMB2, EBF1, AP4E1, CDKN1A, IGFL2, TRUB1

Column: pcbi.1010761.s009.xlsx-Fib_GEMs-V3043
Genes (19): SF3A2, CITED2, H3-5, ZNF573, MED16, ANO6, ATP13A3, KRT6B, OMA1, ACKR4, THAP12, NOSTRIN, KRT19, SLC36A1, FNDC1, ZNF626, FOXK2, CCP110, UBXN7

Column: pcbi.1010761.s009.xlsx-Fib_GEMs-V3044
Genes (15): ARHGEF26, TNFSF12, LY96, TOR1AIP2, SETD1B, LOXL1, HGF, ARID3B, CDK19, TUBGCP2, CYTH3, RFX2, ZBTB33, COL1A1, ELF4

Column: pcbi.1010761.s009.xlsx-Fib_GEMs-V3045
Genes (18): U2AF1, KLRG1, ZNF571, ELF3, XPA, RC3H2, TSPAN4, PSAP, L3MBTL4, SEMA6B, FCGR2A, NEK9, SERF1A, ZNF561, MAPK8IP3, HELQ, NUP107, KIF1B

Column: pcbi.1010761.s009.xlsx-Fib_GEMs-V3046
Genes (17): RAB4B, AJM1, ZNF589, ZNF875, VPS11, DCAF8, ZBTB14, FBN1, LCOR, SOAT1, ZNF586, SESTD1, LIPE, ZNF468, IRF2BP2, NUFIP2, CFB

Column: pcbi.1010761.s009.xlsx-Fib_GEMs-V3047
Genes (15): TPM1, ETV1, STK36, NATD1, SNX13, SLC15A4, CLK4, HVCN1, PDK3, CSTF2T, ZNF84, ANPEP, NACA2, BACH1, KLHL17

Column: pcbi.1010761.s009.xlsx-Fib_GEMs-V3048
Genes (17): CCDC80, GCH1, EHMT1, NPPC, MXD1, CXCL8, PDGFRL, KLF8, TRIM25, ZSCAN26, TOB1, LILRA2, TNXB, ADAMTS2, ANKS1B, ABCC10, ULK4

Column: pcbi.1010761.s009.xlsx-Fib_GEMs-V3049
Genes (13): STC2, ATG9A, INO80B, ZNF384, SLC25A44, RNF6, TMED8, MALT1, ZNF451, IFI44L, IER3, GCLC, FST

Column: pcbi.1010761.s009.xlsx-Fib_GEMs-V3050
Genes (16): TPCN1, PIM2, ATP8B2, LRRK2, STEAP1, SLC31A2, KLHL12, MMP2, NR4A3, ARL8A, USP49, UBR3, IGFLR1, SLC43A1, C3AR1, HIP1R

Column: pcbi.1010761.s009.xlsx-Fib_GEMs-V3051
Genes (16): TIPE1, LTO1, VAMP4, CNEP1R1, SLC2A1, GTF2IRD2, TRMT2B, ACOX1, SAMD9, ZNF155, DNAJC5, TRIM46, HMBOX1, ZNF839, SPIN4, INHBA

Column: pcbi.1010761.s009.xlsx-Fib_GEMs-V3052
Genes (17): VPS53, HBA1, GCLC, NFYA, POLK, LAYN, HPSE, PDK1, F8A1, VIRMA, GTF3C1, CXCL13, EP300, CCL23, FCMR, ELK4, MAP3K11

Column: pcbi.1010761.s009.xlsx-Fib_GEMs-V3053
Genes (19): RSKR, CST7, TRIM66, TMEM127, C5orf63, CLIC3, SAA2, USP47, ARHGEF2, APAF1, NAGA, POU5F2, USP38, KIF1B, NCKAP5L, PANK3, SH2B1, ZDHHC6, ZNF687

Column: pcbi.1010761.s009.xlsx-Fib_GEMs-V3054
Genes (17): RHCG, FBXO9, HERC2, AKAP5, MME, GOLGA8A, SPEF2, AHI1, AFF1, PCOLCE, TYW1B, LPCAT4, CYB5D1, PDE3B, MT1X, DCAF5, ORAI2

Column: pcbi.1010761.s009.xlsx-Fib_GEMs-V3055
Genes (19): SRGAP2C, BRCC3, PLEKHM1, ABCA2, KIAA1328, ZC3H10, AGA, SLC37A3, ST3GAL1, RAB20, SORL1, RAB3GAP1, SPNS3, TOR1AIP1, PRSS22, ZNF347, ZEB2, RPS29, GTF2H2C

Column: pcbi.1010761.s009.xlsx-Fib_GEMs-V3056
Genes (15): CSGALNACT2, RBSN, SELENOO, RND3, UHRF2, HERC1, IGIP, SLC30A1, AHCYL2, SLC9A6, TRIM25, LTBP4, TGFBR3, KDM5D, EMILIN1

Column: pcbi.1010761.s009.xlsx-Fib_GEMs-V3057
Genes (16): NACA2, CBFA2T2, NIBAN2, DENND6B, ATP1B1, C5orf22, GSDMB, CYTL1, H6PD, BCL2, IL6, SYT11, ZSCAN25, FAM13B, KMT2C, C15orf40

Column: pcbi.1010761.s009.xlsx-Fib_GEMs-V3058
Genes (16): NPRL2, APH1B, TAFA2, RRAGB, CWF19L1, CNOT11, NACA2, LGALS3BP, SPHK1, IFIT1, LEPR, ITM2C, TSPAN7, FHL1, ANKHD1, ITGA1

Column: pcbi.1010761.s009.xlsx-Fib_GEMs-V3059
Genes (17): ZNF100, SBNO1, ZNF320, PPP2R5E, GAPDH, DPY19L3, EMP2, FIG4, AGAP6, PELI3, ACTN1, SLC25A37, CREBZF, TTC21A, CEP135, APOA1, PNPLA6

Column: pcbi.1010761.s009.xlsx-Fib_GEMs-V3060
Genes (15): CAMK1D, SERPINB8, MMP17, BMAL1, MYO1F, GZF1, MDC1, KIF3A, SMG5, YLPM1, SEMA4A, PDK4, ADPRH, ERO1B, BNIP3L

Column: pcbi.1010761.s009.xlsx-Fib_GEMs-V3061
Genes (15): FYCO1, PDGFD, ZNF626, SMG5, EPB41L3, PPP2R5A, MAP3K7, MAFK, KYAT1, SAT1, IL11RA, ZNF708, RBBP5, ZNF844, PYGL

Column: pcbi.1010761.s009.xlsx-Fib_GEMs-V3062
Genes (14): TTC21A, ZNF354B, MKNK2, LIMA1, GFOD1, FGFR1, ADAM19, FAM199X, CXCL5, SLC25A24, LDB2, NLK, COX7A1, NBL1

Column: pcbi.1010761.s009.xlsx-Fib_GEMs-V3063
Genes (17): THAP12, TPM1, GCC1, ABHD17A, UBE2V1, SWSAP1, BRAF, KMT2D, NFATC2IP, MRPL10, SRGAP2B, ABCB10, NBN, BLM, ALDH3B1, HSDL1, C11orf96

Column: pcbi.1010761.s009.xlsx-Fib_GEMs-V3064
Genes (19): BMAL1, SLC4A8, BGN, ZNF862, ACE, MMP17, ZNF91, FLCN, DGKE, ATP7A, SGTB, IFI6, TMEM40, AEBP1, NR2C2, GABBR1, CCDC7, GPRASP1, PLCE1

Column: pcbi.1010761.s009.xlsx-Fib_GEMs-V3065
Genes (17): SGSM2, SS18L1, RPAP1, C19orf33, RNF41, SIMC1, FHIP2B, CEBPD, RAI14, USP12, SPRR3, ECM1, RAPGEF3, PNP, TRIM5, SLC7A6OS, BGN

Column: pcbi.1010761.s009.xlsx-Fib_GEMs-V3066
Genes (17): RDH5, PHC2, RHOV, LIN7A, CCDC184, CEACAM6, AKAP8L, ITPR1, GPCPD1, GPR84, HSPG2, UBE2W, PBX2, INAFM1, PLEKHA1, VPS13D, NIPAL3

Column: pcbi.1010761.s009.xlsx-Fib_GEMs-V3067
Genes (18): XYLT2, ATAD2B, ADPRH, FAM162B, GMIP, MCM7, FOXO4, MED1, ATF5, CLCN5, TPRN, SGMS1, TNKS2, GNGT2, DUS2, ASCC3, PCED1A, CD80

Column: pcbi.1010761.s009.xlsx-Fib_GEMs-V3068
Genes (16): CRISPLD2, SYNPO2, LYPD3, RAPGEF1, FOXK1, ZNF586, A2M, ZFYVE27, C1orf54, DISC1, OTUD1, GOLGA8B, TBC1D4, LRP3, ACKR1, ZBTB26

Column: pcbi.1010761.s009.xlsx-Fib_GEMs-V3069
Genes (15): CHSY1, TANGO6, TENT2, ZFYVE16, GRAP2, PMP22, RAD54L2, H1-0, ZNF778, PLCL2, TMEM143, EAF2, ZNF821, IKZF5, FCRLB

Column: pcbi.1010761.s009.xlsx-Fib_GEMs-V3070
Genes (17): SLC16A3, ZNF628, S100P, SCYL3, ABR, GPNMB, IL12RB1, P4HA1, CYB5D1, BLOC1S6, S100A8, FIBIN, RGCC, SMIM14, CEP78, LPCAT2, ZNF398

Column: pcbi.1010761.s009.xlsx-Fib_GEMs-V3071
Genes (17): TMEM131L, ANKRD49, CTSL, BPGM, PPP1R3F, VILL, EPHA2, MGST1, TENT2, FCHSD2, GAS7, RND3, BCL9L, TRIM73, WASHC2C, LDB2, GAPVD1

Column: pcbi.1010761.s009.xlsx-Fib_GEMs-V3072
Genes (16): KCTD7, TGFBRAP1, PLCG2, TTC12, ZNF200, KLHL9, ZNF682, CREB3L2, TATDN2, VCPIP1, NID1, ATG14, POGZ, MID1IP1, CD24, PUS7L

Column: pcbi.1010761.s009.xlsx-Fib_GEMs-V3073
Genes (16): GADD45B, IP6K1, DUSP10, OLFML2A, REC8, MEF2A, SDCBP2, TMEM65, CAVIN3, NPHP3, ZNF14, NRAS, ARRDC4, TSHZ3, PRMT7, DCAKD

Column: pcbi.1010761.s009.xlsx-Fib_GEMs-V3074
Genes (15): VWF, SENP3, AMMECR1, ZBTB40, TDRD7, PDLIM1, MT1M, INPPL1, VCPIP1, GK5, CEMIP2, PAXIP1, CCNYL1, ZNF568, ENC1

Column: pcbi.1010761.s009.xlsx-Fib_GEMs-V3075
Genes (17): TMCC3, HDIP1, CEACAM6, ATE1, BRCC3, PALMD, DBT, TMEM65, ASS1, RGS2, UQCC5, ARL4A, PEX39, ANKH, MRTFB, CEBPB, ZNF786

Column: pcbi.1010761.s009.xlsx-Fib_GEMs-V3076
Genes (18): RAB31, MACIR, ZNF563, MTMR6, CPLX1, PIK3CA, SLC25A40, CCNYL1, FHIT, PLEKHN1, ZNF18, CXCL10, SPAG9, NIPBL, MLXIP, PABIR2, TRIM66, MALL

Column: pcbi.1010761.s009.xlsx-Fib_GEMs-V3077
Genes (17): CGAS, ZNF766, AP1S3, TMEM120A, ENPP5, SDC2, CPNE5, BCL11A, COL6A2, DYNC2I1, ZC3H8, RBL1, SLC20A1, GDPGP1, GCH1, SOCS3, CLDN5

Column: pcbi.1010761.s009.xlsx-Fib_GEMs-V3078
Genes (18): ZNF333, ANGPTL2, RNF169, IGFLR1, ZSCAN25, CTHRC1, ATP1B3, NDE1, SLC25A24, TNFSF13B, ARAP1, EVI5, H1-2, ZCCHC2, LMTK3, ZNF292, BCL2L11, PPWD1

Column: pcbi.1010761.s009.xlsx-Fib_GEMs-V3079
Genes (17): FLVCR2, USF3, IKZF4, DPP4, CNOT10, FLVCR1, DLC1, FBLN2, TPCN1, NEU1, THBS1, MBNL3, ZNF395, CYGB, PTAR1, SGK1, ZC3H10

Column: pcbi.1010761.s009.xlsx-Fib_GEMs-V3080
Genes (16): AKAP17A, RNF41, ZC3H12A, DYRK1B, HSPA1A, PTGS2, PLAGL2, ABRAXAS1, LYRM1, INAFM2, RNF4, EBLN2, FBRS, WDFY2, DYRK1A, WIPF2

Column: pcbi.1010761.s009.xlsx-Fib_GEMs-V3081
Genes (17): CPVL, FSD1, EDEM1, H2AX, ZNF136, TRRAP, SEMA3C, ATP1B1, NUP58, MYL11, BLTP2, QRICH1, ZNF615, SMIM43, SLC27A3, EIF5A2, OSBPL11

Column: pcbi.1010761.s009.xlsx-Fib_GEMs-V3082
Genes (16): IQCN, CEP250, C19orf47, TSC22D1, PDPN, ETNK1, SMIM8, DHFR2, PRCD, APOBEC3A, TRIM5, GON4L, MAU2, GRAMD1B, NUP50, CSF2

Column: pcbi.1010761.s009.xlsx-Fib_GEMs-V3083
Genes (15): TNRC18, CD40, ARAP3, RUFY1, VPS13A, STRBP, ADAMTS9, TUBB, FAM167B, PRDM1, PDGFRL, CAVIN3, RHBDF2, PTPRE, DSTYK

Column: pcbi.1010761.s009.xlsx-Fib_GEMs-V3084
Genes (18): GPATCH1, GATAD2A, TOM1, SPHK2, H2AZ1, NDRG2, ITFG2, SARM1, GNAQ, ZNF33A, CLK4, MOAP1, CHST2, DCAF1, SYNPO, CEACAM6, TPCN1, TRIM66

Column: pcbi.1010761.s009.xlsx-Fib_GEMs-V3085
Genes (16): ISG20, DGCR6, ACER3, BCL2A1, ASPN, METTL16, CWC25, CD83, ZSCAN16, MAP9, PLAC8, STK32C, RIGI, TOP3B, TM7SF2, TIPE1

Column: pcbi.1010761.s009.xlsx-Fib_GEMs-V3086
Genes (15): TSPAN4, NBEAL2, SLC38A9, HEXIM1, RUNX1T1, ORC2, SGIP1, MAPK11, MITF, FBLN2, BTAF1, PIK3CD, ZNF83, ZNF765, WRN

Column: pcbi.1010761.s009.xlsx-Fib_GEMs-V3087
Genes (15): ZFR, ZNF350, TIAM1, PLVAP, COL6A1, PITPNM2, PRCP, TTC32, CCND2, UTY, CALHM6, DBF4, ZNF487, DNASE1, AP1G1

Column: pcbi.1010761.s009.xlsx-Fib_GEMs-V3088
Genes (16): RAMP2, GREM1, MT1X, RUNX1T1, APOBEC3F, ZKSCAN1, LYRM1, PAPOLG, RABGAP1, LRCH3, CHMP6, SPATA6, CCND2, CLMB, ZNF417, MGA

Column: pcbi.1010761.s009.xlsx-Fib_GEMs-V3089
Genes (17): PALM, ANKFY1, ELMOD3, SLC7A11, HDAC10, ATXN1L, LPCAT1, ZKSCAN3, MICB, SMKR1, HYAL2, XPNPEP3, TTC21B, RPS6KA4, FUT8, IL4I1, PDP1

Column: pcbi.1010761.s009.xlsx-Fib_GEMs-V3090
Genes (18): SDR16C5, TRIB2, PANK2, RAMP2, ATP2B4, BRF1, DMTF1, ZNRF1, ZNF507, CLMN, GCNT2, AVL9, ZNF117, BMPR2, SUCO, MAN1A1, KLK5, SOSTDC1

Column: pcbi.1010761.s009.xlsx-Fib_GEMs-V3091
Genes (15): NPEPL1, NBPF12, CLDN5, ELK3, MICA, WDR44, EDEM1, SLC37A3, CSAD, PRH1, RNF141, RGP1, THAP6, FGF7, MAP3K8

Column: pcbi.1010761.s009.xlsx-Fib_GEMs-V3092
Genes (17): MIS18BP1, GTPBP10, C12orf76, TAB2, ZNF550, RANGRF, DCTN4, TNFAIP2, CKS2, TOPORS, NECTIN4, MAN2C1, TMED5, MAP7D3, MTG1, SAMD1, CRCT1

Column: pcbi.1010761.s009.xlsx-Fib_GEMs-V3093
Genes (15): ANKS3, SHPRH, PRKACA, CTSK, PPP1R12C, SQLE, SLC7A11, IGF1, TTF1, PPP1R16B, SLC39A9, C1GALT1, ZC3H4, LYPD3, TIPARP

Column: pcbi.1010761.s009.xlsx-Fib_GEMs-V3094
Genes (19): DCP2, TRIM39, SWT1, CYP2R1, DIS3, SOD3, PRCD, FDXACB1, NCOA2, SMAGP, BACE2, ARNT, ACCS, MSH3, KIF21B, PRKAR2B, TNFAIP6, SBF1, RAB11FIP4

Column: pcbi.1010761.s009.xlsx-Fib_GEMs-V3095
Genes (15): R3HDM2, CATSPER2, GSE1, ARMC5, TTBK2, PLAUR, MAPK11, CARF, ZNF385A, CAPN7, PGAP1, SLC35E1, TRAK2, HSPA6, ANKRD27

Column: pcbi.1010761.s009.xlsx-Fib_GEMs-V3096
Genes (17): CST3, ZC3H6, ELAPOR1, LIG4, ELP2, RAI14, METTL4, SH2B2, PPP2R5E, TLE4, IL17RA, ZNF440, MX1, ARHGAP19, TNF, TTC12, STAC3

Column: pcbi.1010761.s009.xlsx-Fib_GEMs-V3097
Genes (17): ADAM17, PRR5, SERPINB9, CPD, SPMIP4, ICA1L, RSKR, MED26, STAMBPL1, CPSF7, RFX2, GSAP, FCHO1, C1orf174, CA2, RANBP9, MX2

Column: pcbi.1010761.s009.xlsx-Fib_GEMs-V3098
Genes (15): UCN, DGKH, ANKRD28, ING5, GPX3, APC, PIP4P2, EPS15L1, ZMYND8, TUBB2A, ZNF141, TSHZ2, HUS1, CSNK2A2, PXYLP1

Column: pcbi.1010761.s009.xlsx-Fib_GEMs-V3099
Genes (17): SNIP1, MXRA5, RNF41, PDLIM4, SAMD9, ATP2B1, HIVEP2, RPS6KC1, CLDN7, MT1X, PDLIM5, NSUN3, STXBP4, MYL11, CD79B, GRAMD1B, B3GNT5

Column: pcbi.1010761.s009.xlsx-Fib_GEMs-V3100
Genes (16): CXCL5, CCDC32, XBP1, WDR89, ZNF74, SERINC5, CLDN11, ZNF799, PPP2R5A, KBTBD2, ZMYM6, B3GAT2, TUBA1B, ARHGAP12, ZNF92, OGT

Column: pcbi.1010761.s009.xlsx-Fib_GEMs-V3101
Genes (16): ADARB1, NAA40, GMEB2, TBCCD1, ZCCHC10, USE1, DPT, GLE1, H4C8, CACUL1, FGFBP3, ECM1, AP1G2, CTSS, FPR1, EED

Column: pcbi.1010761.s009.xlsx-Fib_GEMs-V3102
Genes (15): BACH2, ADAM17, QTMAN, METTL3, PEX1, CCP110, TPK1, PATL1, TVP23C, PPP1R3E, GSDMB, CYP3A5, NGDN, NQO1, ARSA

Column: pcbi.1010761.s009.xlsx-Fib_GEMs-V3103
Genes (17): MROH1, OCEL1, TMEM260, E2F3, MCPH1, CRYZL1, ZNF561, FAIM2, APP, SLC2A3, MACC1, PTGER4, OAS1, RAD54L2, FOXO4, ZNF524, LRRN3

Column: pcbi.1010761.s009.xlsx-Fib_GEMs-V3104
Genes (17): ATP7A, EXOC8, USP21, RPS6KB1, P2RY11, OLFML3, WDTC1, SIRT1, KIF20B, PIGM, HPS3, ZFPM1, TOP2B, CCDC97, RBM47, ATP1B3, ULK3

Column: pcbi.1010761.s009.xlsx-Fib_GEMs-V3105
Genes (16): RRAD, YPEL2, ANKRD44, ZNF641, MT1G, RUFY1, DENND11, RPS3A, KRT15, RPGR, DCTN4, ATF3, SAP30, NBL1, ERN1, OMA1

Column: pcbi.1010761.s009.xlsx-Fib_GEMs-V3106
Genes (16): IFITM1, WWC3, RGPD5, SOCS5, AFTPH, TBC1D2B, BEX3, GNGT2, SECISBP2L, BASP1, TIPE1, TTPAL, KIAA0513, SPATA13, ZNF276, INPP5F

Column: pcbi.1010761.s009.xlsx-Fib_GEMs-V3107
Genes (19): GOLGA4, MYBL1, ST6GALNAC6, PGF, PDP2, FOXJ3, ZNF280C, NPAT, SMOX, GAS6, MPV17L, CLN8, PIK3CB, IRF9, HILPDA, ETV6, IRF8, YTHDF1, SORT1

Column: pcbi.1010761.s009.xlsx-Fib_GEMs-V3108
Genes (17): ZYG11B, HAGHL, COL4A2, MDC1, C2, CKAP4, MAU2, NPTN, WASHC4, ACSM3, ZBTB11, LRRC8D, CEP350, TMPRSS11E, CPAMD8, NEK9, PSEN1

Column: pcbi.1010761.s009.xlsx-Fib_GEMs-V3109
Genes (18): PTPN9, CHUK, ZNF862, SERINC2, ARMCX3, ASB1, IRAK3, KRT18, GRIPAP1, ACP3, TMLHE, RHOJ, TSPYL2, ABHD2, DSG3, CLOCK, MTFP1, UHRF2

Column: pcbi.1010761.s009.xlsx-Fib_GEMs-V3110
Genes (18): ZNF770, FOXP4, ERGIC1, RAB3D, C2orf76, POLR2M, ZNF253, EGLN1, P4HTM, PPP3R1, SPMIP4, ATXN2L, MPRIP, SLC25A30, CABIN1, CLEC14A, RNGTT, NPC1

Column: pcbi.1010761.s009.xlsx-Fib_GEMs-V3111
Genes (17): PTPRJ, QTGAL, RAB31, ORMDL3, MTM1, LEF1, GPRIN3, HOOK3, PLPP5, PLEKHN1, ZBTB7B, CRABP1, ARRB1, HEY1, GSN, ZC3H12A, MLH3

Column: pcbi.1010761.s009.xlsx-Fib_GEMs-V3112
Genes (16): GLYR1, OTUD1, NR1D2, CTCF, SH2B2, MTHFSD, NREP, PHC2, UBXN11, FBXW8, FAM8A1, SNX30, POLI, CHCHD6, ALDH2, HARBI1

Column: pcbi.1010761.s009.xlsx-Fib_GEMs-V3113
Genes (16): CDK10, EDRF1, TAS2R14, SLC18A2, CNBD2, RNPC3, ZMAT1, TMEM107, SLCO3A1, DEFB4A, ATOSA, IGF1, POM121C, SFRP2, SEMA4F, YJEFN3

Column: pcbi.1010761.s009.xlsx-Fib_GEMs-V3114
Genes (16): VPREB3, ARL17A, LGALS7B, UGCG, SETD7, MIGA1, METRNL, ADPRM, ZNF518A, ANKFY1, HSDL1, SLX1A, SOSTDC1, TTC39B, EID3, ZNF583

Column: pcbi.1010761.s009.xlsx-Fib_GEMs-V3115
Genes (17): ARL14EP, RP2, FGF4, RENBP, MTUS1, ZNF502, PLVAP, SULT1A3, WDR11, NAMPT, TCAP, LIF, LEAP2, KCNE3, MEMO1, AREL1, ARRB1

Column: pcbi.1010761.s009.xlsx-Fib_GEMs-V3116
Genes (17): SZT2, MANBA, DYRK1A, CLK2, FAP, ZNF726, RPRD1B, ACSL4, KDM6A, KBTBD3, SSBP2, SFRP2, C1R, CXCL9, ZNF292, SMG7, ATF7IP2

Column: pcbi.1010761.s009.xlsx-Fib_GEMs-V3117
Genes (18): B3GNT2, ZBTB21, COL4A2, MAP3K3, TCOF1, SERF1A, SENP7, ST3GAL1, ITFG2, APOM, FOXP4, NFATC2, ZNF684, SYNPO, GRAMD4, GCH1, PDLIM1, PDE4D

Column: pcbi.1010761.s009.xlsx-Fib_GEMs-V3118
Genes (16): CHRNE, RDH10, ZNF480, HGSNAT, CHI3L2, SRPX, ITGB8, UCN, SVIL, TNK2, BEX4, AQP1, WWTR1, AREG, USPL1, CAMKK2

Column: pcbi.1010761.s009.xlsx-Fib_GEMs-V3119
Genes (15): HERC5, KDM3B, GPHRB, MDC1, MCM5, MBD6, CDA, WDR82, COL14A1, PANK4, H4C3, PPM1A, YBX3, BCL2L11, EFEMP1

Column: pcbi.1010761.s009.xlsx-Fib_GEMs-V3120
Genes (18): ZBTB26, SPIN2B, SEMA6A, ZNF76, APOOL, CST3, AREG, VPS8, CTTN, NFAT5, GTPBP2, LASP1NB, PRR14L, GPD1L, NMB, TRIM66, RNF14, TAOK2

Column: pcbi.1010761.s009.xlsx-Fib_GEMs-V3121
Genes (17): ATXN7L1, RB1, ZCCHC2, ZRSR2, ZNF28, TNFAIP3, ADAM17, CYP3A5, HDAC7, RENBP, FHL3, INO80B, SHROOM4, ST3GAL2, RAPGEF2, PCID2, PROSER1

Column: pcbi.1010761.s009.xlsx-Fib_GEMs-V3122
Genes (19): RASSF6, SLC24A1, KRT15, TRMT2B, SPRY1, NBPF11, DXO, ZNF678, CAPG, SYCE1L, TATDN2, LMNA, CDKN2A, KDM7A, KLK6, TNNC2, FXYD3, FAM162B, EPM2AIP1

Column: pcbi.1010761.s009.xlsx-Fib_GEMs-V3123
Genes (17): TRAPPC2, NQO1, ICAM1, USP18, SNRNP48, ZNF101, GIMAP6, CCDC7, KLHL2, PHLDA2, SEC23A, ZNF668, ZNF234, FAM228B, PHAF1, VPS37B, H4C3

Column: pcbi.1010761.s009.xlsx-Fib_GEMs-V3124
Genes (16): FRAT2, PCLAF, TMED5, SLCO2B1, CRACR2A, RBL1, ZNF254, SDCBP2, HERC1, CCNG2, TOB1, IRF2BP2, SRPX, PARD6A, PATL1, LYAR

Column: pcbi.1010761.s009.xlsx-Fib_GEMs-V3125
Genes (14): MED1, INTS3, SLPI, PPP1R12C, TCTN3, ZNF790, MYEF2, REL, CTSD, ZNF583, RHOU, PDPK1, MAGT1, PAFAH2

Column: pcbi.1010761.s009.xlsx-Fib_GEMs-V3126
Genes (17): HELB, DCP1A, ARRDC4, GRIPAP1, PDS5A, ZNF550, DUSP6, ANKRD13A, ICAM1, ITGB8, KLHL25, KCNMA1, CYYR1, CSF2RA, KIDINS220, C1orf56, ZNF770

Column: pcbi.1010761.s009.xlsx-Fib_GEMs-V3127
Genes (18): PITPNC1, MON1B, RMDN2, BKGD, SIK3, POLR2M, IFT38, C3orf62, SH3BGRL2, RHOT1, CCL23, TNFAIP3, SNAPC1, EPAS1, GBP1, MRTFB, TTC21A, CLEC16A

Column: pcbi.1010761.s009.xlsx-Fib_GEMs-V3128
Genes (19): PSME4, WAPL, ZNF134, OTULIN, IL6ST, CXADR, PLCB1, EP300, RBM12B, NBPF14, MICAL3, LIMD1, TUBE1, RPAP2, C19orf47, MT1H, CPE, POLR3A, PPTC7

Column: pcbi.1010761.s009.xlsx-Fib_GEMs-V3129
Genes (16): RASGEF1B, TENT4B, PANK2, HPS4, RENBP, THADA, RIGI, BRD9, GAB2, NKG7, APOBEC3D, UBR1, IKZF5, EIF5A2, SEC24A, XPO7

Column: pcbi.1010761.s009.xlsx-Fib_GEMs-V3130
Genes (17): KLF9, SCAI, LRBA, CHI3L2, RAPGEF3, ZNF266, OSBPL10, MSC, EVI5, STMN3, SIPA1L3, TECPR1, XRRA1, GABPA, PMAIP1, ALDH5A1, NUP43

Column: pcbi.1010761.s009.xlsx-Fib_GEMs-V3131
Genes (17): ATF1, KIF13A, UBR5, ARMC5, CD19, MXRA8, ZNF417, SCRN2, PER1, SAA1, KLRC1, NISCH, RPAP2, TUBA1A, ACTA2, WDSUB1, HIPK2

Column: pcbi.1010761.s009.xlsx-Fib_GEMs-V3132
Genes (18): AKAP10, DPT, IL33, DUSP14, SOS1, PURB, TMEM120B, USP28, RAB4B, TAF13, CYRIA, STAG1, ANKRD13A, PALMD, RFXAP, THAP12, GTPBP2, ETV2

Column: pcbi.1010761.s009.xlsx-Fib_GEMs-V3133
Genes (18): TNFRSF8, SENP7, SOWAHD, ZNF107, RANBP10, ITPRIP, OMD, TSPAN4, PUS7L, SETD4, PECR, AP3M2, KANSL3, CCNA2, ABCB10, LHFPL6, TRAPPC8, SLC4A7

Column: pcbi.1010761.s009.xlsx-Fib_GEMs-V3134
Genes (15): FOS, SERINC2, APOLD1, USP11, CIPC, BPGM, SSX2IP, CXCL8, HSD17B7, GMFB, RPRD2, CALD1, NINL, ATP5MGL, RAB11FIP1

Column: pcbi.1010761.s009.xlsx-Fib_GEMs-V3135
Genes (19): TMEM176B, GALNT2, CCDC191, RBM48, POU3F1, POLK, RPS6KA5, RHOBTB3, ZNF431, TGFA, KLF4, EBI3, EPS15L1, SAMD9, NUAK2, BKGD, ENPEP, PLAUR, APOBR

Column: pcbi.1010761.s009.xlsx-Fib_GEMs-V3136
Genes (17): SRBD1, ZSCAN26, ZNF141, ZNF304, MASP1, DENND6A, LENG1, CLN8, POC5, JUP, PROCA1, MKNK1, FABP3, OGG1, MDC1, GUCY1A1, APOBEC3F

Column: pcbi.1010761.s009.xlsx-Fib_GEMs-V3137
Genes (18): NSUN6, UBE2S, RIN2, MXD1, NAB1, NNT, ADM, APOA1, DPF3, LGMN, BBIP1, IFIT3, KLRD1, VPS36, GPATCH2L, ZNF783, SOX2, ATP9B

Column: pcbi.1010761.s009.xlsx-Fib_GEMs-V3138
Genes (17): MSC, RABEP2, WDR76, ST8SIA1, TTBK2, SORT1, USF3, TMEM176A, TMEM176B, COG8, CNBD2, S100A4, BCL2L1, ETV7, MAN2C1, VCPIP1, CCDC88B

Column: pcbi.1010761.s009.xlsx-Fib_GEMs-V3139
Genes (14): ARHGEF9, SYMPK, PFKFB3, MYOM2, YBX3, ZNF227, GALNT7, PDGFRL, GPR65, ZC3H4, UNC119, IGHMBP2, RCAN1, HGSNAT

Column: pcbi.1010761.s009.xlsx-Fib_GEMs-V3140
Genes (11): NIPBL, CTSL, TAOK1, METAP1D, PRRC2A, S1PR2, PPP1R3F, CENPB, CRCP, ZNF345, ZFP91

Column: pcbi.1010761.s009.xlsx-Fib_GEMs-V3141
Genes (17): CDH13, NPEPL1, ZBTB1, RHPN1, DYNLT2, DENND4B, NXF1, KLF5, BLVRB, ZNF236, RANBP6, COL1A1, AP5B1, TMEM80, CXCL14, TRPM7, TOR4A

Column: pcbi.1010761.s009.xlsx-Fib_GEMs-V3142
Genes (19): MEF2D, ZNF180, MKNK1, ESCO1, BCL11A, SRGAP2, APBA2, MTG1, PPM1N, TRIM66, TSC22D2, JMY, NUPR1, SNRK, STAP1, FBXO28, DNAAF1, HUS1B, ASXL2

Column: pcbi.1010761.s009.xlsx-Fib_GEMs-V3143
Genes (15): EBLN2, NAGA, FBLN2, CGAS, UACA, PPP1R12B, SULT2B1, DSE, WHAMM, ADAM19, PSAP, NIBAN1, PCYT2, TFE3, SMAD5

Column: pcbi.1010761.s009.xlsx-Fib_GEMs-V3144
Genes (18): TTC7A, CHML, FRAT2, ZBED4, SGTB, RANBP10, PELI2, ABL2, NRF1, PCOLCE, TATDN2, CREBZF, ATAD2B, TYK2, MAU2, STXBP5, RIC1, TRIB1

Column: pcbi.1010761.s009.xlsx-Fib_GEMs-V3145
Genes (18): PAK1, REV3L, RNF14, ITFG2, SDR42E2, KDM4C, SERPINB9, ID2, PLAG1, CTSL, CYB561D1, CYP4V2, ATP11B, BMI1, HUS1, ZNF641, ZNF707, TDRD7

Column: pcbi.1010761.s009.xlsx-Fib_GEMs-V3146
Genes (18): CAPS, CCL20, COA6, SYNJ2BP, MMS22L, EPG5, OLFML2B, SHPRH, MRPS24, PROX1, KDM3B, ANGPTL4, COL11A1, ZNF43, NKRF, BEX3, NEU1, DDIT4

Column: pcbi.1010761.s009.xlsx-Fib_GEMs-V3147
Genes (19): CD93, TRIM11, ALG13, PPIL2, TGFA, KLF12, POLI, ZNF143, RAB9A, ARMC7, SBNO1, ZBTB26, MATK, PABIR3, ANKRD36C, CCDC88B, SH3BP2, SLF2, INTS3

Column: pcbi.1010761.s009.xlsx-Fib_GEMs-V3148
Genes (18): OCEL1, CDKAL1, IL18RAP, ZNF267, PURB, LIN7A, TENT5C, SLC20A1, LGALS7B, STN1, PDE6G, ADCK1, GPR82, IGFBP5, HIPK1, ZNF385D, PRCP, LETMD1

Column: pcbi.1010761.s009.xlsx-Fib_GEMs-V3149
Genes (13): CA5B, PPP1R21, SLC25A36, GRN, NPHP3, INPP5A, ABL2, MIA2, TSPAN13, VCAN, CDC42EP3, ATP8B2, C5AR2

Column: pcbi.1010761.s009.xlsx-Fib_GEMs-V3150
Genes (15): FBXW7, ZNF570, TTC39B, PNPLA8, IRAK3, THAP5, THY1, RPRD2, TSPYL2, NRF1, BCL6, ITPRIPL1, AUTS2, CHFR, SPATA2L

Column: pcbi.1010761.s009.xlsx-Fib_GEMs-V3151
Genes (18): PDE3B, ATM, FBXL5, TDO2, COQ10A, ARL4A, FBXO32, GMEB1, ZNF143, RBM15, ZNF134, ZNF253, IVL, LPAR2, LCN2, GSR, LHPP, RGS16

Column: pcbi.1010761.s009.xlsx-Fib_GEMs-V3152
Genes (17): ARL17B, TMEM131L, UVSSA, RGS3, TMEM158, ASXL1, RRM2, ELP2, CCDC170, KLHL27, UBR5, RECK, LZTR1, TMEM260, TAMALIN, AXL, RNF39

Column: pcbi.1010761.s009.xlsx-Fib_GEMs-V3153
Genes (17): NACA2, KLF16, KCTD18, KLHDC1, KMT2B, HYAL2, CASP2, NOXA1, TRIB1, CTSC, DTX3L, CNEP1R1, CLEC4A, EAF2, ADPRM, SLC36A1, ADGRG3

Column: pcbi.1010761.s009.xlsx-Fib_GEMs-V3154
Genes (16): MAFB, GATA3, SAA2, CRISPLD2, CRTC3, MYC, CSTA, ZNF7, DUSP23, SLC25A38, RDH11, MYLK, DENND4C, DNAAF1, PIK3C3, AGA

Column: pcbi.1010761.s009.xlsx-Fib_GEMs-V3155
Genes (14): PMS1, CAVIN1, ARID3A, CACNA1A, RANBP6, CALML5, KAT6B, GIMAP6, CACUL1, HEATR1, PPM1K, NOL12, OSGIN2, LGALS3

Column: pcbi.1010761.s009.xlsx-Fib_GEMs-V3156
Genes (17): EXOC8, CARF, OTUD5, HAL, PLXDC2, FBXO28, SETD1A, IL17A, RNF146, CCDC184, ZNF587, PHLDA2, CNST, MEST, RAB33B, NFKB1, KBTBD8

Column: pcbi.1010761.s009.xlsx-Fib_GEMs-V3157
Genes (19): ZNF160, CYB5R5, MSL2, RBSN, ZBTB25, SNX9, SENP6, HIP1R, FAM174B, MKNK1, TCEANC2, SPTSSB, HSF4, HSPA2, ACADSB, AP4B1, NEK9, GGA3, CCDC159

Column: pcbi.1010761.s009.xlsx-Fib_GEMs-V3158
Genes (18): ELK3, RREB1, CHRNE, VPS33B, EME2, FAM24B, KLHDC1, TMEM267, PXN, ERO1B, ZNF688, TATDN2, RFWD3, SERPINF1, CHIC1, TWIST2, RPTOR, ZNF148

Column: pcbi.1010761.s009.xlsx-Fib_GEMs-V3159
Genes (16): TWIST2, IFRD1, ADGRE1, KIF21A, TIMP1, FEM1B, ZNF787, PRDM15, SPOPL, DGCR2, HDAC4, NCBP3, NFKBIA, EGR1, ZNF117, EPAS1

Column: pcbi.1010761.s009.xlsx-Fib_GEMs-V3160
Genes (18): USP47, MAP3K8, AP4B1, TESC, CLASP1, TAF4, DUOXA2, HNRNPUL2, UGGT1, RAB11FIP2, ALDH1A3, AJM1, DNAAF9, MYD88, GABPB2, ADNP, TNKS, FANCA

Column: pcbi.1010761.s009.xlsx-Fib_GEMs-V3161
Genes (12): PGBD4, PHACTR1, ATG9A, PXDN, FYRD1, TNPO3, MRPS24, VPS37B, RBBP5, EIF4E3, PIK3R5, CYP2R1

Column: pcbi.1010761.s009.xlsx-Fib_GEMs-V3162
Genes (17): SLFN13, AGK, EP300, HIRA, COX18, CXCL2, ZNF281, RNF220, FCGR1A, FSTL1, ZNF544, INPP5B, LPIN2, RNF130, NCDN, STRADA, USP28

Column: pcbi.1010761.s009.xlsx-Fib_GEMs-V3163
Genes (14): CLN3, ANKRD13A, MSRB1, ZNF273, SNRNP48, PAQR8, MDFIC, SPRR2E, CD81, WWP1, RAP1GDS1, MFAP2, NBL1, ETV6

Column: pcbi.1010761.s009.xlsx-Fib_GEMs-V3164
Genes (17): TSPYL4, SNAI1, F8, RGS3, RPUSD2, SLC25A24, COL5A2, C1QA, PATL2, ZNF253, NUAK2, ASF1A, STAG1, ZNF480, TCF7, ERMAP, DHX38

Column: pcbi.1010761.s009.xlsx-Fib_GEMs-V3165
Genes (19): TOX, ZBTB43, LYRM9, DUSP16, DICER1, DTNBP1, PANK3, GK, FAM174B, SPEN, KANSL1, DRC8, TMUB2, OTULIN, ERMP1, MAP3K10, NFKBIA, HGSNAT, VPS26B

Column: pcbi.1010761.s009.xlsx-Fib_GEMs-V3166
Genes (13): POLRMT, BATF, BMPR2, DIS3, CHCHD6, MFAP2, MALL, NEIL2, SLC17A5, ZNF320, IP6K1, EPC2, GADD45A

Column: pcbi.1010761.s009.xlsx-Fib_GEMs-V3167
Genes (14): C20orf204, MAVS, RLF, C6orf136, MMP19, CDK12, NOP9, CEP57, ATP6V1A, STX17, F2RL3, DUSP4, ERO1B, FZD3

Column: pcbi.1010761.s009.xlsx-Fib_GEMs-V3168
Genes (15): ASXL1, PCNX2, FHIT, DHX58, ELF4, FBXL17, PRRT2, R3HDM1, RPL23A, KRT75, ZNF101, PDPN, CNTRL, ABHD13, SELENOO

Column: pcbi.1010761.s009.xlsx-Fib_GEMs-V3169
Genes (18): PYGO2, COL8A1, TRMO, ELAPOR1, KRT19, ABR, EMILIN1, MINDY2, TIPE1, RNF146, RBM45, ESYT2, KHDC4, USP38, TREM2, NPEPPS, ELK3, CD69

Column: pcbi.1010761.s009.xlsx-Fib_GEMs-V3170
Genes (16): KIF1B, DGCR6, CEP350, KLC1, PCID2, MS4A7, SFI1, C12orf76, ZNF526, PRPS1, TUBB4B, TGFBR3, ZNF862, ANXA3, DSG3, PHLDA1

Column: pcbi.1010761.s009.xlsx-Fib_GEMs-V3171
Genes (18): PRKCH, SLC25A37, RAB4B, DGKH, NFATC2IP, ZNF92, SYNJ2BP, CCNY, PDZD8, FAM24B, NECTIN2, GNG7, ZSWIM9, RNASEL, RHOBTB3, NEK4, COL3A1, DHX37

Column: pcbi.1010761.s009.xlsx-Fib_GEMs-V3172
Genes (17): GADD45B, C1S, CLDN4, PRPF3, GARRE1, SLC39A10, IFI30, MSH3, S100A4, IVNS1ABP, TMEM140, SNAI1, NUP153, KIAA0825, FAAP100, FNDC3A, COL17A1

Column: pcbi.1010761.s009.xlsx-Fib_GEMs-V3173
Genes (13): C2orf76, EXOC4, MGRN1, ZNF217, STATH, ANGEL2, MED23, PWWP2A, THEM4, GRN, CRISPLD2, PKIB, GNAQ

Column: pcbi.1010761.s009.xlsx-Fib_GEMs-V3174
Genes (18): NADK, TRIM25, KCNMA1, SMOX, SIPA1L3, PPP1R21, STAMBPL1, LGALS3BP, TRAPPC11, RAD51D, DOP1A, NRP2, HDAC10, RLF, USF3, PLAC9, KDM7A, NIBAN1

Column: pcbi.1010761.s009.xlsx-Fib_GEMs-V3175
Genes (19): HOMER1, HOXB2, C19orf38, MVD, NFKBIB, HEATR5B, DPP4, ZNF160, NRG1, HDAC7, ASNS, GLUL, CXorf38, RPS6KA5, ZNF222, CC2D1A, ZMYND11, FIZ1, SPRR1B

Column: pcbi.1010761.s009.xlsx-Fib_GEMs-V3176
Genes (19): HSPA6, PM20D2, OLFM2, RRAGB, LRIG2, ABTB3, SP2, LAG3, FKRP, MAP4K4, GPATCH1, GGA3, FABP4, VAV3, CDK17, H2AX, ADAP2, SH2D2A, MAN2A2

Column: pcbi.1010761.s009.xlsx-Fib_GEMs-V3177
Genes (17): CDH23, CDK19, HEXIM1, ZNRF2, KRT75, VPS8, NMT2, OXNAD1, MYADM, CAMK1, ZNF587, THSD1, ZBTB48, REV3L, RALGAPB, HPS1, PANK2

Column: pcbi.1010761.s009.xlsx-Fib_GEMs-V3178
Genes (16): ALPK1, PRH1, WARS1, INPPL1, BACH2, ANKH, RHOBTB3, ASB8, MAL2, PI16, REV3L, ANGPTL2, AKAP8L, RASSF2, GSE1, INTS1

Column: pcbi.1010761.s009.xlsx-Fib_GEMs-V3179
Genes (18): NEFL, DHX57, RREB1, PAXIP1, KLK1, PFKFB4, ID1, SLC18A2, SRGN, ZBED6, CARNMT1, SARM1, COL12A1, WDR48, DRAM1, AMN1, DYSF, TMF1

Column: pcbi.1010761.s009.xlsx-Fib_GEMs-V3180
Genes (17): ZSCAN26, ARHGEF9, DMAC2L, PRICKLE4, IL4I1, SELENON, TCN2, DIAPH2, TUBB, CDH23, MOSPD2, TP53INP2, SULT2B1, KMT5C, TRIM33, CITED2, CALML3

Column: pcbi.1010761.s009.xlsx-Fib_GEMs-V3181
Genes (15): HPSE, PUM2, CAPRIN2, C3AR1, MEGF9, SIRT1, FBXL3, CLN3, ZNF347, CYYR1, NAP1L3, TRAF6, SPATA6, CRADD, SH2B2

Column: pcbi.1010761.s009.xlsx-Fib_GEMs-V3182
Genes (17): GMEB2, RDH5, PRKAB2, CD68, KIZ, URI1, HELLS, DENND6B, LYL1, CA13, VMAC, LETMD1, SLC26A2, TSC22D1, GNA13, PIEZO2, WIPF2

Column: pcbi.1010761.s009.xlsx-Fib_GEMs-V3183
Genes (17): METTL3, CLDN11, CRCT1, SGSM3, TAB3, RAD1, EIF4E3, STXBP2, RP9, IL11RA, TOM1, PIDD1, CHST15, ZMYM3, AUTS2, ZNF75A, STYX

Column: pcbi.1010761.s009.xlsx-Fib_GEMs-V3184
Genes (17): HPS4, EPAS1, IL6ST, KCNE4, YPEL4, TMEM120A, NIBAN2, PALM, TNFRSF10D, PPP6R1, ZBTB40, RASSF6, BMAL1, FAM228B, PIGR, ARAP3, RHOV

Column: pcbi.1010761.s009.xlsx-Fib_GEMs-V3185
Genes (16): SCAMP4, ARID2, GLYR1, DCAF5, KCNA3, INSL3, JADE1, SDC2, BCL2, COG2, RALGPS2, MAN2A1, CADM1, ADAMTS1, HEXD, TYROBP

Column: pcbi.1010761.s009.xlsx-Fib_GEMs-V3186
Genes (18): CCSAP, ADGRE1, TTBK2, PDE7A, ZNF611, SFI1, SLC10A7, DPYSL2, MID1IP1, RCAN1, FAAP100, RREB1, GXYLT1, ERCC6L2, KLHDC1, PPP2R5A, FILIP1, FSCN1

Column: pcbi.1010761.s009.xlsx-Fib_GEMs-V3187
Genes (17): KRT6A, SLC2A14, HERC3, ARHGEF26, YY2, SERTAD3, KIZ, FOLR2, DENND10, SLC35E1, PLEKHG2, SP1, MAML1, LRIG2, CDK12, FGD4, LYN

Column: pcbi.1010761.s009.xlsx-Fib_GEMs-V3188
Genes (18): TCTN3, COL14A1, UPF3B, KLHDC4, PPIF, E2F5, ACTN1, P2RY14, POLR2A, ZNF407, ZFAND2A, BICD1, LEPR, ANO9, SEC24B, OTUD5, YJU2B, ANXA3

Column: pcbi.1010761.s009.xlsx-Fib_GEMs-V3189
Genes (15): CD79B, FAM91A1, TMEM71, FBXO33, CPSF2, ABHD5, RAMP2, PIK3CD, CASD1, FSCN1, USP10, GRB10, PRDM8, ZNF200, METTL22

Column: pcbi.1010761.s009.xlsx-Fib_GEMs-V3190
Genes (19): CRTC1, TTC39B, NOTCH3, CCNT2, RGS9, GABPA, TTC21B, AMT, POC1B, MED26, SEL1L, KLF9, RRAGD, ING1, SMAD7, SERPINB5, ARL14EP, METTL18, RHOT1

Column: pcbi.1010761.s009.xlsx-Fib_GEMs-V3191
Genes (17): AMZ1, LAPTM4A, ADCY7, SH2B1, SPAST, SLC2A6, LRRC8C, SERPINB7, SPATA6, NDRG1, SLC16A4, ZFYVE16, SELENON, CEP85L, SAMD1, SYNGR1, PRKCH

Column: pcbi.1010761.s009.xlsx-Fib_GEMs-V3192
Genes (18): CPE, PROSER1, TTC33, RPGR, GAB3, RNF43, SLC4A7, STK38L, SHROOM1, GALNT7, CLN3, CBR4, KLHDC1, IGSF8, GPRASP1, GNAQ, ARHGAP17, CCDC28A

Column: pcbi.1010761.s009.xlsx-Fib_GEMs-V3193
Genes (18): CTSS, JUNB, USP20, SLC37A3, CSRP2, ZFP90, HOMER1, CMPK2, PHKG1, ZC3H10, OBI1, ZNF395, ITGA2, TAF8, ZNF550, SLC25A24, CMC1, CSNK2A2

Column: pcbi.1010761.s009.xlsx-Fib_GEMs-V3194
Genes (14): RIT1, EPB41L3, SOCS3, SPOPL, SETD1B, TSC2, GLE1, SERPINB3, SLC60A2, ARL8A, STX3, ATAD2, SESN1, RARRES2

Column: pcbi.1010761.s009.xlsx-Fib_GEMs-V3195
Genes (18): PDZK1IP1, PYROXD1, COG5, FMR1, GRN, ZNF600, NFIL3, INPP5A, IER5, EZH1, STIM2, CALML3, PATZ1, ARSG, RIF1, C11orf96, CHN1, KRT17

Column: pcbi.1010761.s009.xlsx-Fib_GEMs-V3196
Genes (17): TFEB, TRMO, VHL, DGLUCY, PILRB, JAZF1, MEF2A, ELF3, RNF141, ZNF597, KLF2, RESF1, RIF1, MED29, ADARB1, IER5, AGMAT

Column: pcbi.1010761.s009.xlsx-Fib_GEMs-V3197
Genes (15): JAK2, XBP1, EPHB6, CXXC1, WWP2, MBTD1, SLC24A1, KCTD13, DHX30, ERN1, RBM43, CYB5D1, ABHD17A, ZNF263, TK2

Column: pcbi.1010761.s009.xlsx-Fib_GEMs-V3198
Genes (15): DNAJC10, MCM3AP, DNHD1, HSPG2, ARID2, SCN1B, TAF1C, LAMA4, AHCYL2, ENG, CTBP1, GXYLT1, ZDHHC18, THBS4, SIRPA
